Gene lists read by software from the paper's tables and supplementary files (Rummagene). Names were converted to human gene symbols, whatever the organism studied; row order is not kept.

Genes (5): GAPDH, HMOX1, NOS3, NQO1, PTGIS
Column: 12906_2022_Article_3658.nxml--Gene
Caption: The mRNA expression levels of ET-1, eNOS and PGIS in EA.hy9**2**  The primers used for real-time PCRET-1ReverseeNOSPGISNRF2HMOX1NQO1GAPDH

Paper: PMC9261036
